Paper: PMC6450192
Gene lists read by software from the paper's tables and supplementary files (Rummagene). Names were converted to human gene symbols, whatever the organism studied; row order is not kept.

Column: Data_Sheet_1.docx-2-Target
Caption: LPMCs were exposed to a panel of Gram-positive and Gram- negative bacteria detailed in **Supplemental Table 1**  Click here for additional data file
Genes (15): AHR, ANPEP, CD19, CD34, EOMES, IL17A, IL22, IL23A, IL3RA, IL7R, PTPRC, TBX21, TLR2, TLR4, TLR5
